Paper: PMC3032802
Gene lists read by software from the paper's tables and supplementary files (Rummagene). Names were converted to human gene symbols, whatever the organism studied; row order is not kept.

Column: 1745-6150-6-2.nxml--Gene_namea
Caption: Analysis of the known p53 sites and their flanking genome fragments (**1**)  Functional human p53 response elements occurring in repeatsGDF15BCL2L14CASP10, RE1CASP10, RE2BIDTSC2, RE1EphA2HTT (HD)CASP6BNIP3LAIFM2, RE1AIFM2, RE2bTSC2, RE2CCNKbCASP10, RE3CTSDbMMP2SCN3BTP53INP1TRIM22CRYZPLK2COL18A1SCARA3
Genes (13): BCL2L14, BID, BNIP3L, CASP6, COL18A1, CRYZ, GDF15, MMP2, PLK2, SCARA3, SCN3B, TP53INP1, TRIM22
